Gene lists read by software from the paper's tables and supplementary files (Rummagene). Names were converted to human gene symbols, whatever the organism studied; row order is not kept.

Genes (7): CYP1A2, CYP2B6, CYP2C19, CYP2C8, CYP2C9, CYP2D6, CYP3A4
Column: v1.xml-Table_3-CYP_isoform; v1.xml-Table_4-CYP450_enzyme

Paper: PMC12167830
